Paper: PMC9847381
Gene lists read by software from the paper's tables and supplementary files (Rummagene). Names were converted to human gene symbols, whatever the organism studied; row order is not kept.

Column: gi-22075.nxml--No_of_variables_in_group
Caption: we set max.shown=30 for better representation. A summary of the results is presented in **Table 2**  Top three groups with the highest maximum absolute coefficients1TNNI3ACAP1HLA-DPB1TRDCCD3DBLNK
Genes (5): BLNK, CD3D, TNNI3, ACAP1, HLA-DPB1
